Paper: PMC10978956 (part 1 of 2)
Source: Rummagene, which extracts columns of genes from supplementary tables. Genes are given as human symbols even where the study used another organism, and not in the table's order.

Column: 42003_2024_6090_MOESM4_ESM.xlsx-Module_1-ensembl_ID
Genes (342): CDK6 RPF1 PRKACB MAPK6 TMED5 USP16 CPLANE1 UBA6 TBPL1 GOLT1B SNX14 DNM1L ARHGAP15 ZNF100 ARPP19 HBG2 AKAP11 CD164 MIS18BP1 HMGB1 GLS SNTB2 STT3B IKBIP NDC80 PICALM CMTR2 WRN HLTF CLDND1 IREB2 UBE2N PPP1CB OBI1 HS2ST1 ZMYM2 JKAMP SLC25A46 EIF2AK2 SACS TRAM1 HSPA14 LRRC40 ZNF277 TRIP11 SLC38A2 USP1 HMMR LRPPRC SNX3 JAK2 HPGD RANBP2 ZC3H15 ZFYVE16 RPL39 CD24 TOP2B IBTK VRK2 USP44 CDC27 MOB1B FAM91A1 ITM2B STAG2 G2E3 REV3L CFAP44 FANCB TTC3 ZMPSTE24 ERBIN TCEA1 UBR1 LRRC8D ARL6IP1 VPS26A ARL5B RNF138 DCLRE1A ATP11B SAMSN1 CAPZA1 CEP70 RRM2 CNOT8 IPO7 NCAPG RTN4 NIFK SMC4 MARCHF6 PPP2CA SLC25A36 PLK4 RIF1 PSMD10 RIC1 LAMP2 EEF1E1 TPP2 NAP1L1 SUB1 TOP2A ASPM ZHX1 CD47 MINPP1 FNTA PFDN4 SETX DIAPH2 NEK7 ARHGAP5 USP14 DCK EFR3A AP3M1 FKBP14 DEPDC1 RAP1B USP33 MAP4K5 SYNCRIP EIF3E FBXO11 ARRDC4 ASCC3 PDS5A EIF4E3 ERVMER34-1 ZNF675 SLC18A2 VAPA USP12 ARF4 SENP6 DNAJC10 TM9SF3 LRIF1 INTS8 CDC50A MUC15 CHPT1 RPS6KA3 UFL1 MIER1 RRAGC XRN1 ZNF28 TMX3 NBN ESCO1 PTGES3 SKIC3 ST8SIA6 BLTP3B EIF3J CKAP2 H3-3B SLC39A8 CCT8 CCNG1 JMJD1C ZNF518A STK26 LTN1 FASTKD2 XPO1 TIPRL ANTXR2 AGFG1 RBIS RPS13 PDCD10 SESN3 CUL4B LMBRD1 ANKRD12 RBBP6 NCKAP1 GNG12 NAA15 DTWD1 TTBK2 PDCD6IP CCDC82 PTBP3 ORC5 VPS13C TENT2 NIPBL ABCE1 NUCB2 PIK3CA PPP2R5E ACTR6 TFB2M ATAD5 CENPE AP3S1 FRYL ZNF92 TTK MOB1A HSPH1 SLC4A7 HSP90B1 SASS6 MEIOC MBOAT2 DEK AK3 RPP30 NAE1 PANK3 ZNF254 CMPK1 BMI1 TMX1 ATP5MK SSX2IP ZMYM1 SCYL2 MARCHF7 MTREX HAUS6 USO1 TAX1BP1 MMS22L RXFP1 HSPA4L TMEM123 SOCS4 ZNF451 ZBTB41 CETN3 MRPS30 GOLGA4 ZNF146 PPP2R2A LEPR SOCS2 TASOR REXO2 ZNF468 TTLL7 SMARCAD1 TOPORS WDR36 KIF14 BCAP29 MMADHC GLMN EMB CASP8AP2 DNA2 SUZ12 RNF139 SERP1 ATP13A3 CALM2 EXOC5 ANKRD49 AKAP9 COG5 MSMO1 ARPC3 IFI16 ATRX ITGA4 SYPL1 UBLCP1 KNL1 PHACTR2 SPCS3 UBE2D3 PHIP PPP4R3B AZIN1 ATF7IP2 RB1CC1 ASF1A U2SURP UHMK1 BRWD1 SSB PPP4R3A CLIC4 IQCB1 ZNF770 LNPEP CSE1L RAB18 IFNAR1 AMD1 ZUP1 TFAM COPS2 BMP2K CDC42SE2 ZNF808 FOXN2 HSPE1 BTF3L4 AZI2 XPOT ORC3 NMI SERINC1 TAB2 RPAP3 LNPK TNPO1 BCLAF1 HAT1 CNOT7 POMP SPIN1 KTN1 GMFB SLITRK6 ZDHHC17 TRAPPC8 ARHGAP11A TAF9 ZNF654 PSMD12 UCHL5 EIF2A SAMD9 UFM1 RLF ZNF644 DCP2 UBXN2B PDIK1L PAPOLA PPIP5K2 PHF3 SMCHD1

Column: 42003_2024_6090_MOESM4_ESM.xlsx-Module_1-Gene_Name
Genes (343): UFM1 DCK TBPL1 BRWD1 SERP1 EFR3A CDC42SE2 UBLCP1 ARHGAP11A CCT8 KIF14 ANTXR2 ERBIN BCAP29 MARCHF7 IKBIP NDC80 CKAP2 ITM2B RIC1 SLC38A2 HMMR NIPBL EXOC5 LMBRD1 TAB2 HSPA14 HAT1 EIF2A ZNF254 TMX3 ATP11B PHIP AMD1 CEP70 MOB1A RB1CC1 TRAM1 HAUS6 DCP2 IBTK ZNF451 COPS2 NCAPG MT-ATP8 PICALM VPS26A BCLAF1 RBBP6 ARPC3 REV3L SNX3 CASP8AP2 PPIP5K2 AZI2 IFI16 RPP30 PPP4R3A TMEM123 MMADHC TTBK2 CMTR2 MARCHF6 ZMPSTE24 RNF138 ARL6IP1 ARHGAP5 UBXN2B ARL5B ORC5 UBE2D3 ZFYVE16 SSB ZNF654 PPP2CA SNTB2 HSPA4L MIER1 ZNF277 AP3S1 USP12 MRPS30 FRYL JMJD1C TIPRL EIF3J DEPDC1 SLC18A2 ZMYM2 PDCD6IP RAP1B TM9SF3 CPLANE1 SERINC1 PHF3 ZNF146 USO1 GOLGA4 SCYL2 RPAP3 SENP6 CD24 CNOT7 AP3M1 AZIN1 XPOT PAPOLA BMI1 H3-3B CLDND1 XPO1 SPCS3 MEIOC HMGB1 FBXO11 CDK6 ZNF468 ERVMER34-1 TOP2A TNPO1 MSMO1 TAF9 LRIF1 ZBTB41 SUZ12 SUB1 ARHGAP15 PPP1CB PPP2R2A ORC3 RPF1 TTC3 AKAP9 TASOR PDCD10 SLC4A7 TMX1 LEPR CLIC4 ZC3H15 CSE1L ARRDC4 RBIS SYPL1 ASCC3 AK3 GOLT1B ARPP19 IREB2 UBE2N SLC39A8 CALM2 ACTR6 EIF3E FOXN2 DNA2 CDC50A UBR1 PSMD12 TRAPPC8 CUL4B GNG12 ANKRD12 POMP AKAP11 RAB18 PLK4 NIFK MIS18BP1 ZNF808 TAX1BP1 CCDC82 HSPH1 SLC25A46 SOCS2 LRPPRC ZNF770 DNAJC10 SMCHD1 FANCB GLMN HSP90B1 PANK3 PTGES3 ATP5MK FNTA STAG2 LRRC40 U2SURP EIF2AK2 ZNF644 COG5 ZHX1 SAMSN1 PDIK1L NAE1 LRRC8D TPP2 PHACTR2 CNOT8 CMPK1 BMP2K RPS6KA3 MINPP1 NCKAP1 CCNG1 USP14 PRKACB STK26 ARF4 FASTKD2 ABCE1 MMS22L SACS SSX2IP SMC4 IFNAR1 WDR36 HLTF RLF ITGA4 JKAMP PFDN4 ZMYM1 ZNF675 TOPORS MOB1B MAP4K5 MTREX SOCS4 CAPZA1 PPP2R5E FAM91A1 RTN4 HSPE1 PDS5A CFAP44 BLTP3B TFAM SPIN1 USP44 NEK7 CDC27 LTN1 STT3B USP33 MAPK6 VPS13C REXO2 USP1 IPO7 DEK ST8SIA6 UBA6 ZDHHC17 CD47 RANBP2 AGFG1 LNPK IQCB1 ZNF518A EEF1E1 SYNCRIP PTBP3 USP16 ESCO1 SAMD9 ZNF92 PPP4R3B ATP13A3 ANKRD49 BTF3L4 EIF4E3 TENT2 RRM2 TTLL7 RRAGC ASPM PSMD10 TMED5 CETN3 SASS6 CD164 TFB2M NMI JAK2 RXFP1 HPGD TRIP11 TTK XRN1 SESN3 SETX NAP1L1 NAA15 INTS8 TCEA1 SNX14 UCHL5 FKBP14 RNF139 ATF7IP2 HBG2 CHPT1 HS2ST1 GMFB G2E3 VAPA NUCB2 DNM1L SMARCAD1 ASF1A EMB ATAD5 MUC15 RPS13 SKIC3 TOP2B RPL39 RIF1 UHMK1 DCLRE1A GLS ATRX LAMP2 MBOAT2 NBN OBI1 UFL1 ZUP1 PIK3CA LNPEP SLC25A36 CENPE VRK2 KTN1 DTWD1 DIAPH2 ZNF28 SLITRK6 KNL1 WRN ZNF100

Column: 42003_2024_6090_MOESM4_ESM.xlsx-Module_2-ensembl_ID; 42003_2024_6090_MOESM4_ESM.xlsx-Module_2-Gene_Name
Genes (60): GDI2 DDX6 ANP32E NRIP1 ROBO1 HSPD1 CPSF2 SPTY2D1 CCT6A SSR3 FEM1B GBE1 HSPA4 TFRC CLTC GLO1 ZMYM4 SLC30A1 CUL3 VDAC1 YWHAQ ZNF697 CENPF VCPIP1 SCAMP1 TCP1 BCAT1 CNIH1 SRP72 PDIA3 MDM2 AGPAT5 NRAS IPO5 TMED10 MIB1 SERBP1 USP7 PPT1 LMAN1 MAP1LC3B LRBA USP9X KPNA3 HSP90AA1 GTF3C4 CBX5 RTN3 APOOL MFHAS1 SGTB MED13 USP24 OLA1 G3BP2 SEL1L ELOVL5 EIF3H EPS15 HEMGN

Column: 42003_2024_6090_MOESM4_ESM.xlsx-Module_3-Gene_Name
Genes (17): MT-ND4 MT-CO1 MT-ND4L MT-CO3 PDZD8 TSN MT-ND5 NACA MT-CO2 MT-ATP6 POLR2M MT-ND3 QSER1 MT-CYB NLN MT-ND2 MT-ND1

Column: 42003_2024_6090_MOESM4_ESM.xlsx-Module_4-ensembl_ID; 42003_2024_6090_MOESM4_ESM.xlsx-Module_4-Gene_Name
Genes (60): CTSH PHLDA1 SERPINE1 AFAP1 SPTBN1 WSB2 CTH LDLR ALAS2 TAL1 AKAP12 SREBF2 ADD1 PLCL1 KLF4 RELN RIC8A JARID2 BLVRB ALDOC SLC2A1 SPTAN1 ANXA2 TGM2 DDIT4 MTHFR DMTN IGFBP5 LGALS3BP APBB2 NDRG1 PTPRF JAK1 CTSB PIM1 TANC1 GDF15 PLEC ATF5 ELK1 APOL1 OPTN SNX9 TMBIM6 PHLPP1 ZNF521 SEC31A CST3 KLF1 STC1 SLC7A8 BLTP3A DUSP1 SPTB ARHGEF12 FDFT1 FLNB LARP6 CTNNA1 TIMP1

Column: 42003_2024_6090_MOESM4_ESM.xlsx-Module_5-ensembl_ID; 42003_2024_6090_MOESM4_ESM.xlsx-Module_5-Gene_Name
Genes (120): PTPRH IRF6 GBP2 CNOT6 GBP5 EDNRB CLCA1 APOL2 LRATD1 TP53I11 ABCB1 SLC22A23 SEC22B PDGFD SKA1 HEXB MID1 NUDT4 LYVE1 TMEM131L HIPK3 SQLE CREG1 SLC2A3 YWHAZ DNAJC12 RLIM NUP54 AMIGO2 ARID5B SIPA1L2 SLC16A1 TXNIP CPED1 CLIC2 SDCBP IL13RA1 MAN2A1 HSPA13 AKR1C3 NUP153 CD36 RAP1GAP ABLIM1 PNRC1 INSIG1 GCLM EPB41 RHOBTB3 PLEKHH3 HMGCS1 SIRT1 SNX16 SMPDL3B IL17RD CTSL TGFBR3 CA2 SGMS2 ERMN HSPA5 SPRR2D ERMAP RHAG HIF1A ALDH1A1 PNMA2 EVI5 ATF6 TCN1 P4HA2 EGLN3 ABHD5 RAD21 ENC1 SLC4A1 PPBP RELL1 RIOK3 TGFBR1 IL6ST GFPT1 NFE2L2 PRNP PLK2 BACH1 ARG2 GALNT5 CALB1 TNFRSF9 RAB11FIP1 PLXNC1 ARL4A MBNL2 AFG2A RFC1 CASP3 ADAM9 FHDC1 LAMB1 MAN1A1 EPGN BNIP3L ANO10 THEMIS2 ETS1 KPNA4 SLC40A1 CAPZA2 ARRDC3 CLCN3 FAM89A SCD ADAM10 FNDC3A NOTCH3 CR2 ANXA1 XPR1 CD2AP

Column: 42003_2024_6090_MOESM4_ESM.xlsx-Module_6-ensembl_ID; 42003_2024_6090_MOESM4_ESM.xlsx-Module_6-Gene_Name
Genes (17): ATP5ME RPL37 RPS15A HNRNPA1 C6orf47 COX8A RPL26 ATP5F1E RPS29 RPS26 RPL9 RPL21 NDUFS6 RPS27 TAF15 RPL7 RPS7

Column: 42003_2024_6090_MOESM4_ESM.xlsx-Module_7-ensembl_ID
Genes (906): LRFN1 NDUFS1 ATG13 WASF2 NOTCH1 COX6B1 KDM5C TMEM109 TOP1 RPS11 IRF2BP1 SESN2 DCUN1D3 RPTOR FASN ACLY DHX8 RRBP1 MAGI1 H1-3 NMT1 SORT1 WDTC1 TRIB3 CPT1A SUMF1 BAZ1B SLC35E1 MYADM MYH10 ATF4 ZBTB16 POM121C EIF3A CDCA7L BCR SHISA5 EIF3I TBCD NACC1 EIF3G FTL NUDCD3 MAP1B ATXN7L3 GCN1 ZBED1 TKT KAT6A PAF1 DDOST CAVIN1 NCKAP1L HLA-A CFL1 NFIX USP11 FCER1G ZNF777 PHGDH LUZP1 VCP MYBL2 CHD3 ECE1 FEM1A POLR1E SP1 JUNB AHCY KMT2D STK40 GNAI2 ZBTB10 CARM1 EPAS1 SRGN APP TANGO6 SLC25A6 DBN1 RAMAC GRK6 CSF1 TANC2 TPX2 RIN3 CNOT1 ADAMTS4 PTMS RPN2 FKBP8 FAT1 IL12RB2 MDH2 TUFM IRAK1 DIAPH1 KIF1B BCL2L1 TLE3 SAP130 HADHA EEF2 RPL29 NECTIN2 SLC7A1 TRAPPC9 SIN3A CIC CAPNS1 JUND DCAF12 ODC1 MANEAL GPI RPS6KA1 CDK12 GNB1 HK2 KIF21B ELF4 SLC35F6 RETREG3 PHF2 ATP1A1 CHCHD3 PARP1 AHNAK COA7 POLD2 CLPP THOC5 GPAA1 MAP7D1 STAT5A TRIM28 NOTCH2 PSMD8 PPP1R9B ETV5 NFATC3 TBCB STK11 ILRUN ST13 SACK1H SND1 MED16 PRPF8 PKM PRPF6 SNRPB MED12 PLOD1 MAST2 UXT TMEM147 HGH1 PTPN7 RPS23 ATN1 PAPPA2 SYNE3 MAP4K4 ATP6AP1 WDR46 STT3A RPS25 UBB HSP90AB1 GNL3L ANP32B H2AC20 LCP1 CCNF BBC3 OPA3 RNF11 HSPA8 RPL7A CHD7 ELOVL1 MLEC PRDX6 MRPS2 EIF3F H3C11 ZNF618 ILF3 LPAR5 RARA RPS16 POLR2A CD99L2 NOP53 SEPTIN9 EIF4EBP1 PUF60 RAPGEF1 TTLL12 MTHFD1L KDM4A AP3D1 NAT10 GALNT2 CAPN1 TOR1AIP2 FXYD5 CCT3 PELP1 RPL4 FMNL3 SMARCD1 UBE2S SLC25A3 CYBA G6PD DHCR7 CTR9 SNU13 GAB2 GLUL TP53 ENO1 IGFBP2 RPS4X HERC2 DDB1 SMC1A GARS1 INTS1 GOT2 ACTN4 NOLC1 PES1 CTNNB1 PPP1CA SZRD1 SF3A1 EIF1 RPS6 GPX4 SRRM2 RNF213 H2AX THRAP3 ADIPOR1 MYC KRT18 AP1B1 SRRD RRP12 LRRC59 ASXL1 CSDE1 MBOAT7 PPP4C TAGLN2 BRD4 RPL15 LRRFIP1 PSMB6 C1QBP SLC4A2 PELO SAMD1 HSPG2 UBR4 H3C1 EXPH5 CENPB PIP4K2A PCBP1 H3C8 PLP2 PLD3 SSRP1 CA1 SRSF9 PHF20 TNIP1 IRF2BPL KARS1 H1-10 H2BC4 TSPO AATF NFE2 HLA-C H3C13 APH1A CDK16 DHX30 FADS2 CDYL SRA1 ST3GAL2 FURIN ZNF672 CAPZB SKI SEC16A KIF20A CANX NBAS MARCKSL1 WNK1 FTSJ3 NUDT19 AMFR RFK MLST8 KCNH2 RAVER1 ZFPM1 CCDC69 UGT8 RREB1 CKAP4 RPL5 H3C7 CLPTM1 VARS1 TNRC6B VIM AP2A1 FYN CD81 UFC1 GATAD2A NRROS LYL1 EHD1 ARHGAP35 EIF4G1 SCAP DNM2 SLC35C1 EXT2 KATNB1 STAT3 CUTA ELMO1 RPL12 HDGF CTNNBL1 MYO10 EIF3L PTP4A2 NSD1 EIF3B SF3A2 PDCD11 DNAJB1 FOXO3 MICALL1 PPP2R5D AKAP13 EIF3D IGF2R TMEM250 BCAT2 CHST11 DDX24 PRKDC PITX1 BMPR2 NCOR1 ZNF318 KIF1C CNP BHLHE40 PRMT1 BCORL1 TTLL4 MAPRE2 MTOR NOC2L YIPF3 PTPRS CMIP APLP2 RNF19B B4GALT2 TRIP12 WWP2 DCAF7 RNF168 EPN1 SH3BGRL3 MTSS1 NCAPD2 UBL7 TET3 CPD ABL1 MYH9 SAE1 ERAL1 MAP4 PPP2R1A SUPT6H FBL ELP3 NSMCE1 MCM7 PPP1R15A TP53INP2 UBAP2L UGGT1 HYOU1 NIBAN1 NUCLEOLIN ACTN1 BCOR MAF1 S100P HNRNPM LDLRAD3 CD99 CBX6 MGRN1 ZC3H3 TUBA1C MCRIP1 PCK2 PDLIM5 SUPT5H ARID1B RHOG ASB7 EPRS1 TBC1D1 ALDH18A1 SPEN H2BC3 WDR82 KDELR1 BOP1 DGAT2 LRFN3 CAPRIN1 RAD23A CCNI CALM3 GPSM3 PRPF19 TALDO1 PERP PPM1G PRMT2IP EIF4G2 ATG9A CYFIP2 TUBB MTCH2 YDJC TRIM8 CDC42EP4 DHCR24 GPX1 PRDX1 TGFB1 NHSL3 USP10 LY6E LAPTM5 SOD1 ASF1B ZNF584 XBP1 ZMAT2 AP2S1 WIPF2 SLC3A2 OGDH MZT2B EPHB4 WDR1 PHB2 TBL1X INSR BAG6 GNAS HSD17B10 GTF2F1 NAXE AGPAT1 TBL3 ARHGAP21 RPL41 PGK1 BYSL ACTG1 INCENP ARID1A OSBP IDH2 LMNB1 ZNFX1 P4HB CDC42EP1 AIFM1 VASP GANAB GMPR SACK1A FOXD2 FAM117A FTH1 H2AC13 RAB1B LRATD2 PQBP1 NUP210 ZYX ERCC1 RUNX3 ZNF609 ZNF282 MAP2K3 KMT2A UBC NPM1 YARS1 GRN FBXL19 MRPL10 KLF13 MIDEAS PHB1 SNRNP200 CD276 ATP5F1B POLR2D SMARCA4 AGO2 CDT1 H3C12 RNF24 APEH CCT7 TMEM164 SBF1 RERE VPS11 IP6K1 TBC1D9B IMP4 TXN2 AEBP1 CHD8 ERC1 GRINA UQCRC1 NUDC RPSA DNMT1 PTBP1 RPL18 EMC9 NPC1 HNRNPUL1 CS ASPNAT ANXA6 DCTN2 FLOT2 COPA GLG1 LETM1 ZNF574 EP300 LAMP1 FKBP4 ABCF1 H4C12 TNRC18 LMNA H2AC15 LAPTM4B RPN1 MOB3A RPP25 NIBAN2 IQGAP1 GNB2 PRRC2A MAP2K2 STON2 PSMD13 MRPS34 RNF187 MGAT4B ARF1 PML TIGD5 H2AC6 SLC25A5 SRM MED13L KRABD3 RANGAP1 LDHA CDKN2A SLC38A12 STK35 VPS51 PYGB AP2B1 YBX1 NF2 PSMC4 SMAP2 RNF10 PRKCD ARHGAP1 RNPEPL1 ESYT1 XRCC6 ZPR1 RDH10 ILF2 MRTO4 PRICKLE1 EFTUD2 DDX49 CHERP RRP1B URB2 RPL14 APOE LYN UBA1 PLK1 SGTA HSPBP1 FEN1 SSH2 LRP10 NUCB1 CKS1B MTPN LASP1 TOMM40 TLE5 PFN1 PPDPF FOSL2 FRAS1 ACTB RPL13 PSME1 TMEM102 PCSK1N PSMC3 MAPK1 CNN2 FIBP RALY SMARCD2 INTS9 PSENEN SMPD4 RPS4Y1 ERF DHX38 GEMIN5 EIF5A TBC1D16 SLC48A1 HDLBP HMGA1 WARS1 CHPF ADRM1 MFN2 RPL8 KPNA2 TUBA1B ELOB ARHGEF2 HIPK2 COASY FBN1 ADD2 POLR1A PSAP PRKCB MAOA LARP1 CHAC1 ANK1 TENT5C PHAX TMED3 GAPDH IARS1 TLN1 SET KLF16 GRWD1 SERPINH1 MAP1S PSMF1 GATAD2B TPT1 LTBP1 UQCRFS1 SLC1A5 PABPC4 H2AC16 SARS1 ZNF581 REPIN1 CCT5 PABPC1 SPN MAPKAPK2 ARHGDIA MTHFD1 POLDIP2 ENG AMOTL1 RPS2 ERGIC3 RAC1 PRXL2A IMPDH2 HNRNPAB KHSRP TCF20 ZNF358 TNFRSF8 USP5 MSN FLNA HUWE1 TRIR HK1 PTPN11 MAST4 SF3B2 PSMB2 LONP1 CLIC1 CYC1 CHP1 CSK HIVEP2 MRPS18B KIF4A COTL1 CISH HM13 MYBBP1A RPS5 DLC1 H1-2 ZNF629 JADE3 MTA2 PSMD2 IGFBP4 COX4I1 EEF1A1 SLC7A5 EMP3 GBF1 PLIN2 TMEM127 BCAP31 TRRAP LTAP1 NDUFA1 LAMC1 UCP2 DENND1A NSD2 MKI67 ATP5F1A CASS4 FASTKD4 EXTL3 ZFAND3 CLUH SRP68 LYZ SYNE2 DCTN5 SYNGR2 MEPCE ACO2 CKAP5 RAI1 NR2F2 SF3B3 CBX4 SMARCC1 YBX3 RPL3 DYNC1H1 EIF4B FOXK1 PPIB CUX1 H2AC12 SOX12 ATXN2L STOML2 CCND2 ASMTL RUVBL2 SSR2 PIGT EZR NUPR1 AARS1 COX5A MOB3B PGD FOXO4 TUBB4B REXO4 RPLP0 XRCC5 MRPL37 CERS2 KDM6B ATIC LRP5 AXIN1 FLOT1 WDR18 CALR HSF1 B4GALT1 MADD JUP SCAF1 HACD2 CDH11 PPP1R18 NPRL3 TMBIM1 NDUFB9 PKN1 BEST1 RHOA PPP6R1 BANF1 LRFN4 YY1 TLNRD1 RPS14 PPP1R16B CPQ PRELID1 PLOD3 KPNB1 AMBRA1 PNPLA6 PHF23 ZDHHC4 H4C11 STIP1 NEO1 SIPA1L3 GNAO1 GFI1B ITGA5 HAX1 EIF3K PRKCA MGAT1 CLPB CLSTN1 MCM2 SLC1A4 SNRPD1 NCOR2 WBP2 COPS6 RACK1 HCFC1 CPSF1 CAT NFE2L1 COLGALT2 TNKS ATP5PB CORO1C ASS1 SMAD3 CREBBP ALYREF RHOC VAT1 RBM15B FAM174B TRAP1 ADAR PDPR GTF3C1 ABCC1

Column: 42003_2024_6090_MOESM4_ESM.xlsx-Module_7-Gene_Name
Genes (908): NCOR2 WIPF2 TBCB SNRNP200 PRPF19 ELP3 MAOA DDB1 KIF1C VARS1 GRWD1 PDLIM5 PCSK1N PRDX6 IGFBP4 POLR2D DIAPH1 CHD7 SESN2 OGDH DCAF12 RPL12 PABPC1 CLUH ZNF358 CREBBP TRAP1 NDUFS1 PYGB MDH2 CUX1 H2AX HERC2 TNKS SMPD4 PAPPA2 RPL8 RAVER1 ACTG1 SUPT5H NAXE ZNF584 CCT5 SNRPB RIN3 TBC1D1 TCF20 CCT3 MAP4 SLC3A2 FYN MARCKSL1 ATP5F1B RUNX3 YY1 TUFM PSMD13 NSD1 CHERP PUF60 LCP1 PPP6R1 MAGI1 SRRM2 PES1 ANXA6 TUBA1B CSDE1 CALM3 ATF4 MOB3A TENT5C ADD2 SLC7A5 SH3BGRL3 SYNGR2 VIM FOSL2 LRFN4 DCAF7 STAT5A BCAP31 CCT7 MIDEAS PPP1R15A SLC25A5 FLOT1 ADAMTS4 RNF10 RPSA B4GALT1 VCP PHB1 MTA2 HSPBP1 ELOB TOR1AIP2 COPA PRKCA CSF1 THRAP3 FASTKD4 PLOD1 RPS16 H3C1 SACK1A SOD1 RNF213 SUMF1 SAP130 PGK1 ARF1 MAP1B AATF GNB2 RPS2 H1-2 DNM2 HSD17B10 UBC ASS1 FBXL19 SLC1A4 TLE3 H1-3 IRF2BPL CPD TOMM40 DHX30 ZFPM1 MRPS2 GPAA1 RPN2 RPS11 EXPH5 SLC35A4 SF3B2 SEC16A ALDH18A1 ZNF672 ATG9A B4GALT2 PKM HNRNPM LETM1 PLP2 HYOU1 STIP1 SOX12 EEF1A1 LDLRAD3 H2AC15 ZNF609 FAT1 AMBRA1 DDX24 NACC1 UQCRC1 MAST2 CAPNS1 SZRD1 PRXL2A NFATC3 TLN1 SHISA5 AEBP1 IGF2R MTPN SLC4A2 PRRC2B ARHGAP35 ABCF1 CHD8 MKI67 PPP1R9B SSRP1 THOC5 KLF13 MRPL10 CYC1 CTR9 FTSJ3 MAST4 RPP25 EP300 BCOR RREB1 LAMC1 BAG6 RNF11 ATXN2L EIF4B INTS9 PSAP NUCLEOLIN MTHFD1 SEPTIN9 CD99 SMARCC1 PPP1R18 EIF3F SET UBE2S SRRD NPC1 CAPRIN1 MYADM NDUFB9 BOP1 TUBB4B BRD4 SKI SRM SMARCA4 PPP1R16B CDC42EP1 XBP1 C1QBP RPS4Y1 EIF3B TMEM250 FURIN PRKDC STT3A SPEN RPL18 SLC35C1 TBL1X CALR BMPR2 PRPF6 CAPN1 GTF3C1 AP2B1 URB2 DLC1 RALY EIF3D LAPTM4B GMPR RPL29 PRICKLE1 HIPK2 EIF3L SUPT6H LARP1 PAF1 PNPLA6 EIF3K FAM174B SSH2 RPLP0 MADD CDYL KATNB1 KIF4A CASS4 POLR1E JUND RERE TTLL4 NIBAN1 PTPRS ILRUN PPP2R5D PPP2R1A MED12 PSMD2 POLR2A CAPZB PCK2 PRRC2A ATXN7L3 NFE2L1 ZNF318 YBX3 GNL3L TUBA1C FTH1 RFK IQGAP1 TRRAP ATP1A1 KARS1 REPIN1 WDR46 CAVIN1 RHOA AKAP13 ARHGAP1 MAP2K3 MYBL2 TMEM164 RNF168 LYN INSR TNRC18 NIBAN2 CHAC1 CDCA7L EPHB4 GATAD2B COLGALT2 SPN UCP2 YARS1 RPL15 ENG XRCC6 CNN2 WASF2 POLR1A TBL3 RBM15B NR2F2 UBAP2L TNFRSF8 WDR1 PKN1 PRDX1 RRBP1 DHCR24 P4HB PLIN2 MCRIP1 WDR18 ALYREF PSENEN ASB7 GFI1B GNAO1 RAPGEF1 TMEM147 INCENP RAMAC NCKAP1L FBL IARS1 RHOG RPS5 TMED3 JUP EXTL3 FIBP GCN1 NHSL3 H3C12 KPNA2 INTS1 ZFAND3 MTSS1 HADHA PSMB2 ARID1B EZR H2BC3 NSD2 MICALL1 CCNF RPL7A PLOD3 ZNF629 UBB ERC1 SMARCD1 SND1 PRMT1 ASF1B APOE TIGD5 KLF16 SRSF9 RUVBL2 SERPINH1 RAC1 TRIR TRIM28 EIF4EBP1 TRAPPC9 TPT1 SF3A2 GNAS SNU13 WWP2 AIFM1 HK1 WBP2 ZBTB16 PLD3 LTBP1 MAP2K2 PHGDH LRFN3 LAMP1 CBX6 KAT6A H4C11 CHST11 GNAI2 ERGIC3 ZDHHC4 ILF2 DDOST USP10 ENO1 APLP2 TNIP1 SLC25A3 SORT1 MAPKAPK2 ARHGDIA NOMO2 CANX TLNRD1 REXO4 PPP4C LUZP1 POLD2 COASY ERF ACTN1 ATIC MBOAT7 MLST8 ARHGEF2 ADRM1 BCAT2 PDPR HLA-A CD276 MAF1 HLA-C TTLL12 ZMAT2 TMEM102 ACTN4 CHD3 SIPA1L3 PFN1 CCNI MGAT1 NSMCE1 CDK16 FOXD2 UFC1 MCM2 RPL3 GATAD2A RPS6 FLNA PRKCD BEST1 STK35 PTP4A2 EIF4G1 ADIPOR1 SYNE3 LYL1 CDH11 CORO1C CBX4 CCDC69 DYNC1H1 WDR82 MYO10 PPDPF ERCC1 CDKN2A LASP1 TMBIM1 EHD1 UBA1 PHF2 IL12RB2 AARS1 MTOR CPT1A SP1 PSME1 RPS23 LRRFIP1 MRPL37 FOXO4 CHCHD3 NUPR1 COPS6 HMGA1 SGTA ASXL1 STAT3 PGD JUNB CERS2 MLEC TBCD DDX49 SCAP COX4I1 GEMIN5 RAD23A HACD2 RPTOR ZNFX1 ASMTL CDC42EP4 PIGT HIVEP2 FADS2 CYBA KRT18 CNOT1 MYBBP1A COTL1 AGPAT1 LY6E NECTIN2 IMP4 PDCD11 GPSM3 NOC2L HK2 AGO2 TRIB3 CD81 ITGA5 GRK6 HGH1 NOLC1 RPS14 PCBP1 IMPDH2 COA7 LYZ KIF1B SRGN DNAJB1 PERP ACTB HSPA8 H3C11 GBF1 SLC38A12 EFTUD2 VPS11 WNK1 FASN TALDO1 H1-10 ANK1 PPIB JADE3 GPX4 SNRPD1 ETV5 TAGLN2 AP1B1 DCUN1D3 PRELID1 SLC35E1 EEF2 RRP12 MAPK1 HSP90AB1 DENND1A PITX1 GAB2 EMP3 KRABD3 EPN1 CNP NOTCH2 NUDC ERAL1 FCER1G CLPP TMEM109 NFIX NAT10 LRFN1 GOT2 SRP68 APP NEO1 BHLHE40 CTNNBL1 EIF5A SF3A1 ATP5PB NMT1 GALNT2 EPAS1 RPS4X NUCB1 DCTN2 OPA3 PABPC4 MRPS18B SMARCD2 ECE1 IP6K1 DHX38 CKAP4 CDK12 CDT1 SACK1H LAPTM5 TOP1 PTPN11 TNRC6B STK40 NRROS VAT1 ATG13 CARM1 BCORL1 PTPN7 RPL41 TP53 CENPB RNF19B UGGT1 TP53INP2 MRTO4 RPL13 RPS25 RDH10 FMNL3 H3C2 VPS51 TXN2 PLK1 LMNB1 FOXO3 FOXK1 SIN3A AMFR HNRNPUL1 PELO ATP6AP1 PHAX KHSRP EIF1 NFE2 MCM7 NBAS APEH MAP4K4 TET3 FXYD5 PSMF1 EMC9 FEM1A ACLY H2AC16 LTAP1 ST3GAL2 LRP10 CAT IDH2 ATN1 UBL7 TRIP12 RNF24 S100P KDM6B ZBED1 DGAT2 SLC7A1 H2AC6 AMOTL1 GANAB CLIC1 RAI1 ARHGAP21 CYFIP2 RNPEPL1 CHPF NPRL3 ZC3H3 CFL1 UGT8 YIPF3 LRRC59 COX6B1 PSMB6 SMAD3 ARID1A YDJC PHB2 CISH TGFB1 MANEAL MAP7D1 HCFC1 NOTCH1 BCL2L1 ILF3 SSR2 DHX8 H2AC20 LONP1 POLDIP2 ACO2 SCAF1 UXT CA1 PRPF8 PELP1 PTBP1 CS BAZ1B SLC35F6 OSBP H3C7 MAPRE2 UBR4 WDTC1 SF3B3 ANP32B KCNH2 FRAS1 G6PD DNMT1 GPI SYNE2 ZNF581 HAX1 AP2A1 CPSF1 IGFBP2 MED16 EIF3A DHCR7 MED13L RARA TPX2 ELF4 GNB1 TKT ZPR1 AP3D1 GAPDH TLE5 PARP1 AP2S1 DBN1 STON2 RRP1B RHOC RACK1 ELMO1 ESYT1 MRPS34 MYH9 EPRS1 PTMS MEPCE KMT2D FEN1 TRIM8 TUBB AHNAK BYSL GPX1 POM121C CD99L2 VASP HNRNPAB NUDT19 MOB3B PSMC3 PRKCB KDELR1 PML RPS6KA1 GLG1 NPM1 YBX1 HUWE1 FKBP8 SMC1A CMIP NCOR1 GLUL SLC25A6 CLPB LRATD2 GRINA H3C8 XRCC5 CIC PPM1G RNF187 TMEM127 ABL1 CLPTM1 PQBP1 SRA1 SLC1A5 RANGAP1 ADAR AXIN1 EIF4G2 MAP1S CHP1 H2AC12 NCAPD2 PSMC4 WARS1 LRP5 SAE1 ST13 ATP5F1A LDHA ZNF618 FTL EIF3I APH1A DCTN5 PHF20 BCR KDM5C MSN MYH10 FBN1 CLSTN1 MGRN1 NF2 RETREG3 CCND2 GRN CPQ ELOVL1 MYC GTF2F1 PHF23 LPAR5 KIF20A COX5A CTNNB1 H3C3 KIF21B MZT2B MFN2 KMT2A IRAK1 TBC1D16 ABCC1 IRF2BP1 PRMT2IP PIP4K2A TBC1D9B AHCY STK11 PPP1CA KDM4A ASPNAT EIF3G ZBTB10 STOML2 CKAP5 ZYX LMNA ZNF777 MTCH2 RPL14 ZNF574 FKBP4 UQCRFS1 USP5 SLC48A1 H3C13 SAMD1 CUTA FAM117A HDGF RPL5 NOP53 TSPO HSPG2 SMAP2 MTHFD1L BBC3 NUDCD3 RPN1 NUP210 H4C12 NDUFA1 RAB1B SBF1 MGAT4B TANC2 CKS1B HDLBP CSK HSF1 ZNF282 ODC1 EXT2 BANF1 TANGO6 USP11 RPL4 HM13 KPNB1 H2AC13 FLOT2 PSMD8

Column: 42003_2024_6090_MOESM4_ESM.xlsx-Module_8-ensembl_ID
Genes (105): H4C5 RPS3 ALKBH5 H2BC10 RPL27 H2BC17 PSMC5 RPL35 H4C3 RPS28 RPS15 RPL10 OAZ1 RPL32 MAZ UBA52 H4C1 IFITM1 ATP5MC2 RPL24 EEF1B2 RPS18 H2BC13 H2BC5 H4C8 LMAN2 EDF1 H3C10 RPL10A RPL28 SNRPD2 CAD H2BC7 PTMA NDUFA3 CD63 H2BC8 EIF6 RPL30 TPI1 LGALS1 MYL6 EEF1D LAMTOR2 RPLP2 GLRX5 SERF2 RPLP1 RPL35A RPL34 RPL23 S100A6 UBE2M PRKCSH H2AC8 RPS20 RPL36 RPL6 RCC2 RPL38 JPT1 RPS12 H2BC12 TCOF1 RPS19 HNRNPA0 H2BC21 BTF3 APOC1 H2AC11 RPL27A RPL13A H4C4 CHMP4B TMED9 COX5B H4C13 H2BC11 IFI27 CSTB RPL31 H2BC15 FAU RPL23A RPL37A RPS8 PRDX5 RPL19 RPL11 H2BC18 NECTIN1 H4C9 TMSB10 RPL18A RPS21 H4C2 H1-5 PDAP1 SHMT2 RPS3A RPS9 H1-4 H2BC9 ELOF1 RPS27A

Column: 42003_2024_6090_MOESM4_ESM.xlsx-Module_8-Gene_Name
Genes (102): LAMTOR2 SHMT2 EDF1 CD63 RPL19 RPL24 H4C9 IFI27 RPL23A MYL6 COX5B PSMC5 TCOF1 LMAN2 H2BC15 H4C8 IFITM1 H2AC8 SNRPD2 H4C13 EIF6 PRKCSH RPS19 H2AC11 GLRX5 H2BC9 RPL35 S100A6 APOC1 RPL36 H2BC17 ELOF1 CHMP4B UBE2M RPL11 RPL28 RPL27A NDUFA3 LGALS1 H2BC13 RCC2 H4C5 RPL31 H2BC12 RPLP1 RPL32 RPL37A RPL35A NECTIN1 H2BC18 RPS8 RPL34 RPL30 ATP5MC2 CSTB TPI1 RPL10A RPL38 RPL6 H2BC21 RPS20 BTF3 H4C4 EEF1B2 RPL13A JPT1 H1-4 H4C1 RPS12 RPS3 H4C3 RPLP2 H4C2 RPS18 RPL23 PTMA RPL10 RPS9 UBA52 RPS15 CAD RPS27A H2BC11 PRDX5 PDAP1 H1-5 RPS21 TMSB10 FAU RPS3A RPL27 ALKBH5 H2BC5 SERF2 HNRNPA0 EEF1D H3C10 OAZ1 MAZ RPL18A TMED9 RPS28
